Paper: PMC8489375
Source: Rummagene, which extracts columns of genes from supplementary tables. Genes are given as human symbols even where the study used another organism, and not in the table's order.

Column: 10878_2021_Article_802.nxml--Abbreviation
Caption: MINLPBDMILPMPSPDSPSLDCFD
Genes (5): TFF2, PPP1CB, SLC17A5, CFD, DSP
